Paper: PMC5054886
Gene lists read by software from the paper's tables and supplementary files (Rummagene). Names were converted to human gene symbols, whatever the organism studied; row order is not kept.

Column: AJT-16-99-s009.xls-Sheet1-Supplementary_Table_6_Differentially_regulated_human_and_mouse_mRNA_transcripts
Caption: Table S6: Differentially regulated human and mouse mRNA transcripts from the micro array studies  Click here for additional data file
Genes (77): LCP2, AIF1, ARHGAP15, STAT1, PLEK, FNDC1, CXCL9, SRGN, GZMB, IDO1, ARHGAP30, WIPF1, GBP2, ID2, CSF2RB, CD44, CCL3, CD8A, CXCL11, C3AR1, CYRIB, GBP5, LST1, IL2RG, PLA1A, CD68, CXCL10, PTPRC, SAMSN1, C1QB, PIK3AP1, CD14, STK17B, PSMB8, ITGB2, TNFAIP3, FYB1, EPSTI1, SCIMP, IL1R1, CTSS, MPEG1, GBP3, IL2RB, CD53, ZFP36, COL3A1, SLAMF7, S100A11, SAMHD1, CCL2, CD300A, NCOR2, DOCK10, SERPINE2, TYROBP, LAPTM5, FCGR3A, LYN, VCAN, SH3BGRL3, GBP4, CD3D, PTGDS, MS4A6A, CTSC, IFI16, CCL5, TAP1, LCP1, THBS1, FCER1G, MRC1, EMB, LILRB2, ABCA8, CD74

Column: AJT-16-99-s009.xls-Sheet1-Unnamed_1
Caption: Table S6: Differentially regulated human and mouse mRNA transcripts from the micro array studies  Click here for additional data file
Genes (73): CD3D, CD74, CD44, IFI16, IDO1, CD53, PLEK, PLA1A, GBP5, GZMB, S100A11, CD14, ITGB2, LAPTM5, LYN, SAMSN1, GBP2, CTSS, DOCK10, CXCL11, COL3A1, C3AR1, CXCL10, TYROBP, LCP2, C1QB, CD68, FNDC1, PTPRC, ABCA8, CCL2, SRGN, GBP4, THBS1, STAT1, PSMB8, FCER1G, SH3BGRL3, SAMHD1, EMB, STK17B, CXCL9, LCP1, ARHGAP15, ARHGAP30, GBP3, WIPF1, FCGR3A, PTGDS, IL1R1, VCAN, IL2RB, PIK3AP1, FYB1, CTSC, LILRB2, MPEG1, CSF2RB, ZFP36, CD8A, LST1, TAP1, SLAMF7, SERPINE2, SCIMP, CD300A, MS4A6A, EPSTI1, IL2RG, ID2, CYRIB, TNFAIP3, AIF1
